Gene lists read by software from the paper's tables and supplementary files (Rummagene). Names were converted to human gene symbols, whatever the organism studied; row order is not kept.

Genes (5): CDKN1C, GRB10, MEST, PLAGL1, ZFP57
Column: SCIENTIFICA2016-5826431.nxml--Genes
Caption: (Table 4). SNP microarray also detected several cases of LOH/AOH of known UPD disorders (**Table 5**)  Details of LOH/AOH detected with known UPD (uniparental disomy) disorder in suspected 22q11.2 microdeletionUnknownDLK1, GTL2, RTL1, and so forthZFP57GRB10PLAGL1MESTCDKN1CSNRPN, SNORD116, UBE3A

Paper: PMC4804090
